Source: Rummagene, which extracts columns of genes from supplementary tables. Genes are given as human symbols even where the study used another organism, and not in the table's order.

Genes (7): ARNT, CEBPA, EGR1, GATA3, HOXA5, LEF1, SNAI2
Column: pcbi.1004161.s003.docx-0-FOXO1
Caption: 17 differentiation-related genes and GAPDH, thereby generating a gene-expression profile for each heterogeneous population (**S1 Table**)  Genes probed by qPCR in the idealized experiment referenced in Fig 2.(DOCX)  Click here for additional data file

Genes (8): E2F4, GAPDH, HIF1A, PBX1, SP1, SREBF1, STAT5A, XBP1
Column: pcbi.1004161.s003.docx-0-STAT1

Genes (26): AHR, E2F4, ETS1, GABPA, GATA3, HIF1A, LEF1, MAF, MSX1, MSX2, MYB, NF1, NFE2L1, NR3C1, PBX1, RB1, RBPJ, RUNX1, SOX5, SP1, SREBF1, SRF, STAT1, TCF3, USF1, XBP1
Column: pcbi.1004161.s005.docx-0-Gene
Caption: the effects of hairpins that did not successfully knockdown their targeted genes (Fig 5A, **S3 Table**)  PEACS output from MCF10A perturbations.Displayed are the PEACS scores, uncorrected p-value, Bonferroni corrected p-value, and significance (* = raw p<0.01; † = Bonferroni-corrected p<0.05) for genes with at least 3 knockdown conditions with 2-fold or higher knockdown. The negative control sets were generated by taking three random sets of 5 hairpins where the targeted gene was not successfully knocked down. P-values were obtained through Monte Carlo resampling of the PEACS scores, as described in the text.(DOCX)  Click here for additional data file

Genes (10): CEBPB, GATA3, LEF1, MSX1, MSX2, RB1, RBPJ, RUNX1, SOX5, SOX9
Column: pcbi.1004161.s004.docx-0-SLUG
Caption: gene-expression profiling to identify 39 developmentally implicated transcription factors (TFs) expressed in MCF10A cells (**S2 Table**)  Developmental transcription factors expressed in MCF10A cells that were targeted with shRNAs.(DOCX)  Click here for additional data file

Genes (12): AHR, CEBPA, GABPA, HIF1A, HOXA5, MAF, MYB, NFE2L1, PBX1, SP1, SRF, TCF3
Column: pcbi.1004161.s004.docx-0-SREBF1

Genes (12): ARNT, BPTF, E2F4, EGR1, ETS1, NF1, NFYA, STAT1, STAT5A, USF1, XBP1, YY1
Column: pcbi.1004161.s004.docx-0-POU2F1_OCT_1

Paper: PMC4404314
